Paper: PMC5836820
Gene lists read by software from the paper's tables and supplementary files (Rummagene). Names were converted to human gene symbols, whatever the organism studied; row order is not kept.

Column: 12920_2018_327_MOESM3_ESM.xlsx-s2-EFF_GENE
Caption: SDHB, SDHC, SDHD, NF1, RET, HRAS, KRAS, EPAS1 (HIF2A), ATRX, CSDE1, BRAF, FGFR1, FGFR2, FGFR**3**  List of evaluated potentially driver mutations and their detailed description. (XLSX 22 kb)
Genes (21): FGFR3, MEN1, CSDE1, BRCA1, KIF1B, BRAF, CDKN2A, BRCA2, TP53BP2, SDHB, ARNT, TP53I13, SDHC, SETD2, BAP1, RET, SDHD, KMT2D, TP53BP1, SDHA, IDH1

Column: 12920_2018_327_MOESM2_ESM.xlsx-KEGG_Reactome_R_Dsystems_Geneca-Gene_SYMBOL
Caption: The list of 4**2**  Pathways and conditions associated with the selected genes. (XLSX 57 kb)
Genes (35): SDHA, FH, IDH2, EPAS1, RET, EGLN1, KMT2D, BAP1, ARNT, FGFR4, SETD2, SDHC, SDHAF1, FGFR3, BRCA1, CSDE1, BRCA2, MDH2, FGFRL1, GNAS, NF1, SDHD, FGFR1, TP53I13, TP53BP2, ATRX, KIF1B, SDHB, BRAF, SDHAF2, IDH1, MEN1, TP53, TP53BP1, CDKN2A
